Source: Rummagene, which extracts columns of genes from supplementary tables. Genes are given as human symbols even where the study used another organism, and not in the table's order.

Genes (14): ABCD1, AMACR, ARSA, CPOX, DEGS1, GALC, GLA, HEXB, HMBS, LYST, NAGA, PEX7, PPOX, PXMP2
Column: pharmaceutics-15-01626.pdf-15-Gene

Genes (18): COQ7, DARS2, FXN, HADHB, IARS2, MPC1, MPV17, MT-ATP6, PDHA1, POLG, PTRH2, RRM2B, SCO2, SURF1, TK2, TSFM, TWNK, TYMP
Column: pharmaceutics-15-01626.pdf-17-Gene

Paper: PMC10305260
